Paper: PMC11252757
Source: Rummagene, which extracts columns of genes from supplementary tables. Genes are given as human symbols even where the study used another organism, and not in the table's order.

Column: fncel-18-1393536.nxml-Table_1-SCAM_category
Genes (6): CDH2, CLSTN1, DSCAM, ICAM5, NCAM1, PCDH10
